Paper: PMC12358137
Source: Rummagene, which extracts columns of genes from supplementary tables. Genes are given as human symbols even where the study used another organism, and not in the table's order.

Column: jmdh-18-4989.nxml-Table_4-Items
Genes (8): C5, C12orf57, C4A, C3, C2, C9, C7, C6
